Source: Rummagene, which extracts columns of genes from supplementary tables. Genes are given as human symbols even where the study used another organism, and not in the table's order.

Genes (5): PLIN1, PLIN2, PLIN3, PLIN4, PLIN5
Column: CG-19-247.nxml--Unnamed_0
Caption: **1**  Summary of the names of the five membersPLIN1PLIN2PLIN3PLIN4PLIN5

Paper: PMC5930447
